Gene lists read by software from the paper's tables and supplementary files (Rummagene). Names were converted to human gene symbols, whatever the organism studied; row order is not kept.

Genes (114): ATP1A2 VIM COL4A2 PEA15 ITM2A C11orf96 SULT1E1 EPN2 FYB1 S100B DLC1 RGS10 IFITM3 A2M IER3 IGFBP7 GPX1 TFPI CCL4L2 BIN1 COL1A2 SEMA5A FN1 TRIO APBB1IP TPM4 PLXDC1 THY1 ITIH5 MYL12A PRELP FRZB BCAN AIF1 SPARC HTRA1 UACA MMP16 SPARCL1 CPE ID4 SLC38A5 CLU COL4A1 EDNRA HLA-E TYROBP CCDC3 SOX9 CCL3L3 SAMSN1 CALD1 CX3CR1 CD24 ITGA1 RGS1 ABCC9 HIGD1B NEUROD2 PMP2 S100A11 PDGFRA P2RY12 LAPTM5 SCRG1 CDH11 APOE RNASET2 ABLIM1 LHFPL6 PAX6 APOD COXFA4L2 CLDN5 CCL3 FABP5 PLPP3 LGALS1 COL3A1 SLC1A3 SLA OLFML3 SRGN MNDA CTSB SPP1 STMN2 DCN SFRP1 DUSP1 SOX6 EZR PLXDC2 SOX2 SLC12A2 NOVA1 OLIG1 ITM2C COLEC12 NEUROD6 NRG1 EGR3 JUNB ITGB1 RGS5 NTM PCDH18 C3 CCL4 MAF BGN PTN C1QC TXNIP
Column: Table_2.xlsx-H_E-gene
Caption: T cells (TC) from human and rodent embryonic and postnatal cortex scRNA-seq data ( **Supplementary Table S2**)  Signatures for cell type classification. For recognition of cell type in SE algorithms, Seurat was used to calculate the DEGs (latter utilized as signatures) of each cell type from each reference data 12-16,62 which included RGC, AS, EC, EpC, NEU, NSC, OD, OPC, Mic, and T cells, from human and rodent embryonic and postnatal cortex scRNA-seq data  Click here for additional data file

Genes (214): SLC1A3 SRGAP2 GABRA1 SFXN5 EDIL3 SCN3B SLC4A4 SLC17A7 IFI27 APBB1IP ABCG2 DPYD SEMA5A ATP1A2 CYFIP1 SMOC1 GRIN1 KAZN LRMDA RGS5 APOE PCLO SEZ6L2 CNP GRM7 RPH3A TTLL7 ATP10A ATP8B4 MYT1L PDZRN4 SLC12A5 HS6ST3 LPAR1 KCNH8 HCN1 BRINP3 ENPP2 EBF1 DAB1 CHRM3 IGFBP7 CAMK2A PLP1 GLUD1 FMN2 GALNT17 ZFPM2 PTPRB ADGRV1 LPAR6 MTUS2 NTNG1 NEFL RYR3 ATP1A1 IFITM3 CA10 HLA-E TMEM59L PRKG1 FRRS1L NELL2 CARMIL1 CLSTN3 SHTN1 XKR4 MGAT4C NDRG2 KCNC2 LUZP2 HPSE2 MOBP KCND2 ZNF536 CABP1 SYN2 GPC5 SORCS1 P2RY12 CLDN5 GLIS3 PIP4K2A PID1 CLDN11 SEZ6L CTNNA2 SCN1A SULT4A1 PODXL SLC7A11 ARHGAP29 FRMD4A DTNA SNTG1 SFMBT2 LHFPL3 B2M DCC RGS4 GLUL SV2A SORCS3 KIAA1549L VCAN SCN2A COL11A1 CREG2 FRMD4B CHST11 GABRB2 FGFR3 ABCB1 NKAIN3 EPAS1 SGCZ KCNQ3 LY6H ENO2 COBLL1 GRIK1 FRMPD4 MBP RORA FRMD5 ENC1 XYLT1 SPOCK3 ESYT2 PLXDC2 ITIH5 GRIK2 SLCO1C1 MSI2 CAP2 KIF26B NXPH1 CTNNA3 MMD2 FLT1 GABRG3 DOCK10 TF LHFPL6 GABRG2 DSCAM GPC6 CSMD3 TNIK ST18 CSF2RA SLC44A1 TMEM132D RBMS3 SNCB ITPR2 MEGF11 PTPRT SLC7A1 GABRB1 GPCPD1 STXBP1 HLA-C GRIN2B RNF220 SLC1A2 ARHGAP24 ABLIM1 A2M SOX6 PITPNC1 TUBB2A CACNB2 BCL11A SLC24A2 CNTNAP5 THSD4 ATP8A2 OPCML UTRN ITM2A BMPR1B THY1 ABHD2 COL5A3 TNR HLA-A IDS PCDH15 NHSL1 ZNF98 DOCK8 PAMR1 MMP16 ST6GAL1 SRGAP2C CST3 ADAM28 PTPRZ1 HS3ST4 SRGAP2B TMEM144 CAMK2B MECOM DNM1 GABBR2 BCAN NEBL ID1 OLFM1 SLC35F1 ADARB2 CHD5 ADAMTS17
Column: Table_2.xlsx-H_P-gene

Genes (78): CTSG RNASE2 RAB32 CD79B VPREB3 CTSS NKG7 MS4A7 PSAP CFD FCGRT STX11 LGALS1 CCL4 S100A9 S100A10 AP1S2 PLAUR HLA-DPA1 HLA-DRB1 LST1 CMC1 HLA-DRA PYCARD ANXA2 COTL1 PRSS57 CSTA FCER1G CARD16 C1orf162 ANXA5 CFP VSIR FKBP1A NPC2 TKT CD7 NAA38 S100A11 NAMPT S100A8 FGL2 CLEC7A TNFRSF13C CST7 GZMA CD79A SPI1 TYROBP DUSP2 HLA-DPB1 GRN CST3 FCN1 MPO ELANE CSTB MGST1 TIMP1 ASAH1 LYZ CCL5 CD3E IL32 PRTN3 RNF130 SAMHD1 ANXA1 STXBP2 KLF4 AIF1 MS4A3 AZU1 BCL11A GSTP1 RAC1 MS4A1
Column: Table_2.xlsx-H_I-gene

Genes (222): RSPH1 MDK TTYH2 KDR CORO1A ITM2A SPARCL1 NCAN CSPG5 DYNLT2B EDNRB MT3 GPM6A RAC2 PDGFRB ADGRE1 SLITRK2 CD248 SLC6A6 FSTL1 BGN SLC38A2 FOXJ1 CD53 FLT1 CRYBA4 DYNLRB2 SLC1A3 ITGA1 CCDC80 TYROBP HMGCS1 CFAP36 RSPO2 RGS4 EDNRA GNG11 PLK2 IGFBP2 CD93 CNTN1 GSDME DLK1 CD34 CALD1 CCDC85B SCRG1 CFAP263 EVI2A CDH5 BEX2 ID4 RSPO1 LRP8 SPINT2 PRNP ABHD14A LHFPL6 GPER1 CCDC34 THRSP MEIG1 LRRIQ1 EZR PLA2G7 SPOCK2 DKK3 SOX9 FCER1G LY6H FEZ1 IGFBPL1 KCNJ8 NAP1L5 ABCC9 ACOT1 LHX2 SLC7A5 STMN3 LTC4S BCAN GAS1 MMD2 DCLK1 LRP1B PYCARD SLC7A1 ELOF1 IFT22 COL4A2 PLEK SOCS2 TMEM252 PHGDH TTYH1 CTSS APLNR PGLYRP1 HEXB EBF1 COX4I2 CX3CR1 LSAMP WNT8B MFSD2A CDKN1A CETN2 CSF1R SLC39A8 ATP1A2 APOD HES5 SLCO1C1 CDO1 VSTM4 SLC14A2 C1QB GFAP CBY1 MLC1 RGS5 GUCY1B1 IGFBP7 HIGD1B DMKN PLD4 PTPRZ1 P2RY12 GUCY1A1 CD300LD TREM2 KCNE5 OLIG1 LGMN IGSF9B TPPP3 EVA1B NDRG2 FZD3 CIMAP3 NBL1 GRIA2 CLDN5 SPI1 LUZP2 APLN RASGRP2 CCL4 IRF8 CCL3 LAPTM5 PDGFRA STRBP KANK3 SLC2A1 MYL9 PTPRB PECAM1 SLC38A5 RGS10 SLC1A4 CSRP2 MLF1 LHFPL3 IGFBP5 RLBP1 EGFL7 CCNO CTHRC1 MPEG1 RIIAD1 TPBG MYLK CAV1 CD68 SLC40A1 RSPO3 NOTCH2 DEUP1 PCDH18 AIF1 HSPA4L TEKT1 HPGDS RAMP2 PBX4 MMP9 OLIG2 FN1 HEYL ESAM GJC1 PCP4L1 PDPN VWA1 ALDOC ZIC1 ANKRD37 AARD SOX2 TMEM47 COL4A1 RUVBL2 ADGRL4 IFITM1 C1QA MORN5 C1QC HTRA3 NDUFAF3 CRYBB1 CLU GPR34 VTN B9D1 MPZL1 COXFA4L2 LY86 NME5 SHISA8 TMEM107 ENG
Column: Table_2.xlsx-M_E-gene

Genes (167): ERMN APLP1 SLC4A4 LAPTM5 KDR GJC3 QDPR GPR37L1 EPAS1 AIF1 NKX6-2 ARPP21 TYROBP EFNB3 LY6S MAL RGS5 MAG TTLL7 CPLX2 CRYAB CLDN5 GNG3 EPB41L3 GRB14 GNG11 SPARC PGLYRP1 TREM2 LGMN LINGO1 ITM2A CLDN10 CNP CAMK2A SLC38A2 GJA1 PGM2L1 NTM MOBP THY1 RGS10 ADI1 SLC6A1 IGFBP7 ELAVL3 CHN1 MEF2C SLC17A7 TMEM119 CELF4 SNRPN CLU TMEM278 CX3CR1 PPP1R14A KIF5C SPOCK2 CSF1R NR1I4 CCK ID3 MLLT11 HMCN1 PLP1 GLTP ABLIM1 CX3CL1 EGFL7 ARPC1A FA2H ATP6V1G2 ATP2B2 FJX1 STMN2 PLPP3 NPTXR SLC1A3 FEZ1 SLC1A2 OPALIN JUNB NRN1 PTPRZ1 ENPP2 PLLP SNAP25 FCER1G TSPAN2 GAMT APOE ALDOC CXCL12 ATP1B2 ID1 PLEKHB1 CXCL14 MFGE8 PLTP GNG13 SCD5 SYT1 DESI1 BSG HEXB FLT1 FBXW7 PCSK2 TTC9B TUBB4A STMN4 C1QA ATP1A2 OLFM1 VAMP2 CLDN11 SNCA APOD SYP GRIN2B PLPPR4 CTXN1 KLF2 TSC22D1 CLSTN1 CTSS CTSD PPP3CA SCN1B HTRA1 GSN NRGN FN1 SNCB C1QB PHLDA3 MT3 MBP STXBP1 MOG PTPRB GLUL NRSN1 NTSR2 NDRG1 PDLIM2 RAMP2 S1PR1 RTN1 BCAN PRDX6 ATP2B1 SERP2 IFITM3 GJB1 ENG CSPG5 CNTN2 JOSD2 P2RY12 SELPLG SPARCL1 C1QC BASP1 MYL12A GPR34 TMEFF2
Column: Table_2.xlsx-M_P-gene

Genes (368): RPS7 INTU RPL23 QKI EIF3F TTYH1 ARL6IP1 CDC25B SSR2 DCTN3 PSMA7 RPL34 ANAPC11 MIF DNAAF1 S100B UBA52 UBE2S DNAH7 HES5 LGALS1 PRC1 RPL8 EEF1B2 NPHP1 SEMA3D RPS26 RPL35A RPL36A PA2G4 PFN1 RPL10 PPA1 TUBA1C DTNA NR2F1 DPP10 MDK SPTAN1 TMSB4X GJA1 HIPK1 GAPDH RPS11 RPS29 CALM3 TCF7L2 COX8A MAP2K2 BCAN HSPA2 PPP1R12B RPL18 RPL22L1 EEF2 NDUFB4 NFIB PPIA RPL38 RPS23 RPL41 TNRC6B PLEKHA5 ARHGAP21 SPAG17 SNRPD2 MACF1 PJA2 MAD2L1 RPGR GCC2 APEX1 HYDIN RPL11 EIF4A1 DRC9 SSPN PTPRZ1 RPL36 SYNM SLC25A5 COX7A2 TRPS1 RBMX PSME2 RPL10A DCLK2 POLR2L WNT5A CFL1 FABP5 RPL39 TESC CCDC40 ODF2L SLC20A2 RANBP1 RPL6 RPS2 GNAS DCLK1 MFNG FRMPD2 HNRNPM TMA7 SNRPB RPL15 PTMA SNRPF NPM1 LMO3 RPL4 TSPYL2 RPL13 N4BP2L2 RPL9 CNTN1 RPSA TSPO AP2S1 OAZ1 ATP1A2 SLC1A3 PLTP ENO1 PSMD8 RPL21 CCNB2 RPL36AL RPS25 PIK3C3 GFAP DST HMGB3 TUBB CCT3 RPS4X INSIG1 YBX1 LSM4 RPLP0 SNRPD1 IGFBP5 TOB1 ANGPT1 PREX2 NDUFS5 ODAD1 ECM2 AGT CTNNB1 ATXN1 RPS13 SNRPG SLC25A6 RPS8 LSM7 RPL28 RPL22 RPS28 AQP4 RPS10 SRSF3 RPL14 TMEM176A PPP1R1B NME1 ID4 SEC61B ZHX3 DYNC2I1 CD36 RNF43 RPS19 HMGCS1 RPL27 RPL7A NCKAP5 KIF1B VDAC2 CCT5 EIF3K PTPRG FAM107A SYNE1 EIF3G RPL37 RPS3A PDE4DIP ANXA1 FAU ITM2C CPE TGFB2 SNF8 RPS15 NRBP2 CCT7 TMEM176B AHNAK FXYD1 BMPR1B AKAP9 ITGB8 NTRK2 RPS27 GOLGB1 PABPC1 TRIP11 NUF2 RPS24 MECOM PSMB6 CLASP2 TPT1 EIF3I RPL5 COL6A3 RPS21 DDAH1 CENPF TPX2 CCDC39 CDC20 LDHA RSPH4A FOSB RPS16 APC RPL18A HMGN2 RPS3 ATP2B1 NAV1 PTTG1 GADD45G CKS2 TOP2A VIM F3 RPS15A RPL27A SLC7A11 PBK RPL7 TGFBI VCAN UQCC2 CRB1 SF3B5 SPAG6 UQCRH SLC47A2 PRMT1 GABBR2 SPAG1 NUSAP1 SOX5 TEAD1 EIF5A CDK4 TNC FZD3 EXOC5 HLA-E CALB1 ZDHHC22 ATP1B2 RPL3 RSPH1 CDKN3 SLIRP CKAP2 TMSB10 SNRPE COL6A1 RPL23A MCM7 RPS20 NEDD8 EIF3M WLS DPYSL2 ANP32B EFHC1 RPL29 ODC1 CCND1 MAP2 PRDX2 ADD3 SRSF2 MICAL3 COL9A2 RPS18 HNRNPA1 ITSN1 EDNRB EDF1 PSMB3 SRM LIMCH1 TUBA1B LSM5 ZFP36L1 BHLHE41 CENPV HMGB1 DUSP1 RPL19 DNAJB1 MRPL51 JUN RPL13A CCNB1 ATP1B1 CLU GABRG1 DYNLRB2 RRAD RPL26 DYNC2H1 MAZ RPLP1 BIRC5 HSPA1A RPL35 EEF1D MT1X RPL12 SUMO2 RPS14 RPL37A RPLP2 MKI67 TMEM67 RPL32 SMOC1 RPS9 TYMS SESN3 EIF3E COL6A2 RPS5 RPL30 LYPD1 XPR1 STMN1 SOX9 RAN MOB1B SET TIMM8B RPS6 CCT2 RPS27A PHB1 DDX17 GLUD1 ROPN1L RFX3 EIF1 RPS12 RPL24 RPL31 ARHGAP5 RHOB HMGB2
Column: Table_3.xlsx-Subclone_DEG_Enrichment_Summary-Gene
Caption: the expression level of differentially expressed cilium-related genes and their corresponding CNV score ( **Supplementary Table S3**)  Differentially expressed genes between subclones of the sample GTE009. Differentially expressed genes calculated from subclone 1 compared to the subclone 2 of the sample GTE009  Click here for additional data file

Genes (27): DYNC2H1 RSPH4A SPAG17 RSPH1 TMEM67 RPGR EFHC1 TRIP11 DYNC2I1 CCDC40 DRC9 ROPN1L AQP4 DNAAF1 PLTP EXOC5 ODF2L RFX3 DNAH7 DYNLRB2 HYDIN ODAD1 INTU SPAG1 AKAP9 CCDC39 NPHP1
Column: Table_3.xlsx-Only_Cillium-Gene

Genes (60): FGF9 PTN NAMPT CCL3L3 BMP7 SEMA3C SPP1 TGFB1 VEGFB IGF1 ANGPTL2 IL34 IGF2 CSF1 OSM PGF MIF LGALS9 TGFB2 PDGFC PSAP VEGFA CXCL16 PTHLH GRN PDGFB GZMA FGF7 MDK C3 WNT2B ANGPTL4 TNFSF13B ANGPT1 CCL3L1 DHH FGF1 WNT5A HBEGF APLN WNT3A ANGPT2 TNFSF14 BMP2 CD40LG WNT7B NRG2 TGFB3 WNT11 ANGPTL1 CCL3 CCL5 PROS1 GAS6 EDN1 FGF2 ANXA1 TNFSF12 PDGFA SEMA3E
Column: Table_5.xlsx-Table_S4-ligand
Caption: the presence of numerous crosstalk events ( Figure 5B ; Supplementary Figure S8A ; **Supplementary Table S5**)  Crosstalk analysis output. List of ligand-receptor interactions annotated by cell type source and target  Click here for additional data file

Genes (55): AXL PTH1R KDR CCR1 FGFR1 SDC2 GPR37L1 ERBB3 LRP1 ERBB4 EDNRA PTPRZ1 PTPRC FZD3 TNFRSF12A SDC1 IGF1R TLR4 LTBR FZD6 FPR1 TEK CXCR6 PDGFRA TNFRSF13C SORT1 PDGFRB TYRO3 FZD1 EDNRB CDH11 EGFR GPR37 TNFRSF14 FLT1 CD44 CSF1R IGF2R PLXND1 FGFR3 FZD7 MCAM CDH5 F2R MERTK PARD3 INSR APLNR C3AR1 NUCLEOLIN FGFR4 FZD2 HAVCR2 SDC3 FGFR2
Column: Table_5.xlsx-Table_S4-receptor

Paper: PMC9281506
